Paper: PMC13551810
Source: Rummagene, which extracts columns of genes from supplementary tables. Genes are given as human symbols even where the study used another organism, and not in the table's order.

Column: 12884_2026_9547_MOESM2_ESM.xlsx-S1-Unnamed_15
Genes (7): ZNF563 TLR2 GLS MEST ASZ1 DDX60 SIRAL2
